Paper: PMC13721937
Source: Rummagene, which extracts columns of genes from supplementary tables. Genes are given as human symbols even where the study used another organism, and not in the table's order.

Column: v1.xml-Table_1-Gene_name
Genes (11): ACAN, COL10A1, IL6, ADAMTS5, COMP, MMP1, COL1A2, MMP13, MMP3, ADAMTS4, COL2A1
